Paper: PMC5984662
Gene lists read by software from the paper's tables and supplementary files (Rummagene). Names were converted to human gene symbols, whatever the organism studied; row order is not kept.

Column: v1.xml-Table_I-Gene
Genes (9): AXL GAPDH GAS6 IFNB1 MERTK PROS1 SOCS1 SOCS3 TYRO3
